Paper: PMC13800695
Source: Rummagene, which extracts columns of genes from supplementary tables. Genes are given as human symbols even where the study used another organism, and not in the table's order.

Column: v1.xml-Table_1-Enzymatic_Marker; v1.xml-Table_2-Enzymatic_Marker; v1.xml-Table_3-Enzymatic_Marker
Genes (6): EDA, ANPEP, PGPEP1, MAP9, ENPEP, RNPEP
